Source: Rummagene, which extracts columns of genes from supplementary tables. Genes are given as human symbols even where the study used another organism, and not in the table's order.

Genes (35): FNIP2 AVL9 G3BP2 DLG1 ERC1 DDX3X HNRNPA1 HNRNPA3 AKAP13 ACTB ARHGAP23 FAF2 IP6K2 DCAF12L1 ATP6AP2 CXCR4 GNPTAB CDC14A CPSF7 IFT52 ASH1L GLCE DIPK1A ACAP2 CDC42SE1 FAM168B HIPK3 IL6ST CALM1 DLG2 EPC1 ADGRA3 ASXL3 HNRNPK FAM168A
Column: elife01323s001.xlsx-miR-1_targets_Final_Excel-Targetscan_104
Caption: prediction algorithms—Targetscan (www.targetscan.org), PITA (http://genie.weizmann.ac.il/pubs/mir07/mir07_dyn_data.html), and Pictar (http://pictar.mdc-berlin.de/cgi-bin/PicTar_vertebrate.cgi)—to identify consensus predicted targets (Figure 4C, **Figure 4—source data 1**)  miR-1 targets as predicted by three algorithms.Putative miR-1 target genes as predicted by Targetscan, PITA and Pictar. Genes used for this analysis were expressed at a relative quantity of ≥1 based on FPKM in miR-1 null vs wild-type hearts. Genes indicated in bold were significantly upregulated (FDR<0.1) in miR-1 null vs wild-type hearts.DOI: http://dx.doi.org/10.7554/eLife.01323.027

Genes (41): RSF1 PWWP3B RALGAPB MAL2 SLC29A3 SEC62 RAPGEF2 PLXNA4 PHAX KLHL29 SLC45A4 MECOM SRPK2 PPP4R3B SYN2 NXT2 MON2 KDSR NEDD4L MANEA STX6 MTX1 PAK3 PRKCE SLC8A1 KALRN SPATS2L SLC39A9 PLD1 PLPP5 RICTOR KDM5C PIK3C2A MYOCD SLC16A12 POLA1 MPP7 IPO8 KANK1 SMAD9 SFXN5
Column: elife01323s001.xlsx-miR-1_targets_Final_Excel-Unnamed_1

Genes (16): TECPR2 WIZ TTC7B ZFP36L2 TCP11L1 TRA2B ZXDB ZMYND11 ZBTB6 SYNCRIP ZFHX4 TNS3 TCF20 WBP2 TOMM70 XPNPEP3
Column: elife01323s001.xlsx-miR-1_targets_Final_Excel-Unnamed_2

Genes (33): ANKRD13C FSTL1 SKP2 ENTPD7 SLC16A2 CEBPZ MBTD1 PTPRZ1 NPAS4 BTBD3 MINK1 CHSY1 PIK3R1 DTNB XRN2 STK38L TCF7L2 PRDM1 PTPN4 SNX25 TRAPPC4 COMMD10 MED1 RASA2 RNF145 GNA11 TSR1 DIP2C ZEB2 ARF6 PHIP CYP26B1 RET
Column: elife01323s001.xlsx-miR-1_targets_Final_Excel-PITA_38

Genes (38): RPE PUM2 FN1 GPR85 AP1G1 SLC25A1 ZBTB7B DACH1 PCDH17 C1GALT1 ARF4 MLLT3 NMT2 MKRN1 CDK6 NSF ZBTB41 PLAG1 TMOD2 MAP3K3 SMARCAD1 CRK NR1H3 GTF2B PSEN1 ATP6V0C MEIS1 HACE1 VAMP4 KAT6A NRP2 WDR6 TKT CLOCK ASH2L TRIM26 YES1 ITSN2
Column: elife01323s001.xlsx-miR-1_targets_Final_Excel-Pictar_38

Genes (31): CPLX2 CTNND1 ELOF1 ARID2 FNDC3B DDX17 ATF2 FRAS1 DHX15 ATP6V1A AP1S1 ARFIP1 FUBP1 CITED2 GDI1 BAIAP2 ANKIB1 DNMT3A ARIH1 CHST11 ELOVL6 FNDC3A CASK CTTNBP2NL ATXN1L CTBP2 CAPRIN1 FUBP3 GAS2L1 ALPL CBX6
Column: elife01323s001.xlsx-miR-1_targets_Final_Excel-Targetscan_and_PITA_127

Genes (40): MGAT4A KANK4 PM20D1 LARP4 MAPK3 MAP1A PANK3 KCTD10 GNAQ HDGFL3 PLA2G4A PPP1R3B LRCH1 PICALM PPP4R2 MEX3C NFATC3 GLCCI1 NDRG3 AJUBA PDGFA PGRMC1 GLIS2 KCNIP3 PI4KA KIF2A HOXA3 NUP50 IGF1 MXD1 CERS2 HIVEP2 HMCN1 NCK2 LUZP1 NUCLEOLIN PDE7A HNRNPU HSP90B1 MAPKBP1
Column: elife01323s001.xlsx-miR-1_targets_Final_Excel-Unnamed_6

Genes (41): PTPN14 THOC2 TRIM44 SULF1 WIPF2 SPRED1 SNAI2 TAOK3 RUFY2 PIP4P1 RYBP RABGAP1L SLC39A10 PTPN1 SMARCC1 YWHAB UNC50 TMSB4X HACD3 SLC35F1 UTRN SLC10A7 RAB43 SLC8A2 SPTLC1 TPPP TMEM178A SP1 RNF111 SRGAP2 SEC22B VEZF1 TPM4 THBS1 QKI VAMP2 PTPRJ TAGLN2 TWF1 SRI TSPAN9
Column: elife01323s001.xlsx-miR-1_targets_Final_Excel-Unnamed_7

Genes (41): MAGI2 HMGCR ARHGAP21 LASP1 NOTCH3 H3-3B ARHGEF18 EML4 AGO1 MPZ GCH1 PDCD4 HAND2 ARF3 CCND1 COL4A3 NFAT5 EAF1 MTPN ELF1 NR4A2 CALM2 KMT2E BPNT1 CAP1 ARPC1A MXD4 CORO1B BSCL2 GNB1 CDK9 GPD2 ANKRD29 OSBP MRTFA GCLC AKAP11 FOXP1 BTAF1 CRIM1 NRP1
Column: elife01323s001.xlsx-miR-1_targets_Final_Excel-Targetscan_and_Pictar_62

Genes (21): PTPRA SERP1 SLC38A2 SEC61A1 SLC16A3 PPP2R5A TNKS2 TSPAN4 TDG PGAM1 STAG2 TMCC1 PTBP1 THRB PRKACB RAP1B SS18 SDCBP SMARCA4 PRLR SMARCB1
Column: elife01323s001.xlsx-miR-1_targets_Final_Excel-Unnamed_10

Genes (12): SKIC8 SRSF1 FGF14 AKAP12 CDK14 SRSF9 GRK6 CDC42 ARRDC3 SFRP1 UBQLN1 YWHAQ
Column: elife01323s001.xlsx-miR-1_targets_Final_Excel-PITA_and_Pictar_12

Genes (41): EDN1 CLCN3 GNPNAT1 FOSB FBXO33 CORO1C CREM ANP32B GDF6 AP3D1 AZIN1 ETS1 MAP4K3 BLCAP FZD7 DGKZ HS3ST3B1 ANXA4 MAB21L1 HMGN1 ADPGK MET CNN3 SLC71A1 KCTD13 CPEB1 DDX5 GJA1 BAG4 CLTC EFNB2 E2F5 BCL7A GNPDA2 ARCN1 DLG4 API5 GIT1 JUND ANXA2 LIN7C
Column: elife01323s001.xlsx-miR-1_targets_Final_Excel-Targetscan_and_PITA_and_Pictar_Targets_89

Genes (41): PHF6 PDIK1L SNX2 RRBP1 RASA1 PPIB POLDIP3 SLC25A22 RNGTT TGIF2 RNF38 TNPO2 SLC25A25 UBN1 POGK SLC37A3 RNF138 MMD UBE4A UBE2H PTPRG SEMA6D MYLK SEC63 PIAS3 TRIM2 SETBP1 PDCD10 SP2 TSPYL4 SNAP25 NCOA3 SMAP1 TIMP3 OSBPL7 PHC2 MNT TBC1D15 TBP TPM3 SH3BGRL3
Column: elife01323s001.xlsx-miR-1_targets_Final_Excel-Unnamed_13

Genes (7): USP33 WDR1 YWHAZ ZFP36L1 UST ZBTB4 WDR48
Column: elife01323s001.xlsx-miR-1_targets_Final_Excel-Unnamed_14

Paper: PMC3833424
